Paper: PMC6302549
Source: Rummagene, which extracts columns of genes from supplementary tables. Genes are given as human symbols even where the study used another organism, and not in the table's order.

Column: mmc2.xls-nomenclature-symbol_human
Caption: with importin β1. There are 6–7 importin α family members in any given mammal (**Table S1**)  Table S1. Importin α Nomenclature, Related to Figure 1List of gene names, gene IDs, symbols, and designations for the importin α family members
Genes (6): KPNA1, KPNA2, KPNA3, KPNA4, KPNA5, KPNA6
